Gene lists read by software from the paper's tables and supplementary files (Rummagene). Names were converted to human gene symbols, whatever the organism studied; row order is not kept.

Genes (79): BNIP2, CASP8, FAS, TNF, XIAP, BNIP3L, CASP1, TP53BP2, BCL2, CASP3, BAG1, IGF1R, TP53, TNFRSF21, CASP7, CRADD, HRK, CASP2, BFAR, MCL1, CFLAR, CD70, CASP6, CASP4, CASP5, BCL2L10, CD40, BCL2L2, BAG3, TNFSF8, CASP10, TNFRSF1A, TP73, TRAF3, TRAF4, BIRC3, BIRC6, BAX, TNFRSF10B, TNFRSF11B, FASLG, CD40LG, TRAF2, CASP9, GADD45A, PYCARD, LTBR, NOD1, TNFRSF25, CASP14, LTA, NAIP, BCL2L1, RIPK2, BCL2L11, DFFA, BCLAF1, DAPK1, CARD6, BRAF, BCL2A1, CIDEB, BNIP3, NOL3, TNFRSF9, CIDEA, BIRC2, BID, TNFRSF10A, CARD8, BIK, TRADD, CD27, BCL10, BAG4, FADD, TNFSF10, BAK1, BNIP1
Column: IJBMS-19-215.nxml--BAD
Caption: kit (SABiosciences company, USA). The full names of the genes are defined in the **Table 1**  Relative expression levels of apoptosis related genes in opium treated Jurkat cells in comparison to untreated cellsBAG1BAG3BAG4BAK1BAXBCL10BCL2BCL2A1BCL2L1BCL2L10BCL2L11BCL2L2BCLAF1BFARBIDBIKNAIPBIRC2BIRC3XIAPBIRC6BIRC8BNIP1BNIP2BNIP3BNIP3LBRAFNOD1CARD6CARD8CASP1CASP10CASP14CASP2CASP3CASP4CASP5CASP6CASP7CASP8CASP9CD40CD40LGCFLARCIDEACIDEBCRADDDAPK1DFFAFADDFASFASLGGADD45AHRKIGF1RLTALTBRMCL1NOL3PYCARDRIPK2TNFTNFRSF10ATNFRSF10BTNFRSF11BTNFRSF1ATNFRSF21TNFRSF25CD27TNFRSF9TNFSF10CD70TNFSF8TP53TP53BP2TP73TRADDTRAF2TRAF3TRAF4

Paper: PMC4818371
